Paper: PMC5949615
Gene lists read by software from the paper's tables and supplementary files (Rummagene). Names were converted to human gene symbols, whatever the organism studied; row order is not kept.

Column: ejifcc-29-015.nxml--Unnamed_3
Caption: In **Table 3**  The genetic overlapping between retinal dystrophies and RP phenotypesABCA4ATF6CEP290CRXGNAT2GPR98PCDH15TOPORS
Genes (14): CABP4, CACNA1F, CACNA2D4, GNAT1, GNB3, GPR179, GRK1, GRM6, NYX, PDE6B, RHO, SAG, SLC24A1, TRPM1

Column: ejifcc-29-015.nxml--Unnamed_5
Caption: In **Table 3**  The genetic overlapping between retinal dystrophies and RP phenotypesABCA4ATF6CEP290CRXGNAT2GPR98PCDH15TOPORS
Genes (42): ABCA4, ADAM9, AIPL1, CABP4, CACNA1F, CACNA2D4, CDH3, CDHR1, CEP290, CERKL, CFAP418, CLN3, CNGA3, CNGB3, CNNM4, CRB1, CRX, CYP4V2, ELOVL4, FSCN2, GNAT2, GUCA1A, GUCY2D, KCNV2, PCARE, PDE6C, PDE6H, PITPNM3, PROM1, PRPH2, RAB28, RAX2, RDH12, RDH5, RGS9, RGS9BP, RIMS1, RP1L1, RPGR, RPGRIP1, SEMA4A, TIMP3

Column: ejifcc-29-015.nxml--Unnamed_6
Caption: In **Table 3**  The genetic overlapping between retinal dystrophies and RP phenotypesABCA4ATF6CEP290CRXGNAT2GPR98PCDH15TOPORS
Genes (63): ABCA4, BBS1, BBS2, BEST1, CA4, CDHR1, CERKL, CFAP418, CLRN1, CNGA1, CNGB1, CRB1, CRX, CYP4V2, DHDDS, EYS, FAM161A, FLVCR1, FSCN2, GUCA1B, HGSNAT, IDH3B, IMPDH1, IMPG2, KLHL7, LRAT, MAK, MERTK, NR2E3, NRL, PCARE, PDE6A, PDE6B, PDE6G, PRCD, PROM1, PRPF3, PRPF31, PRPF6, PRPF8, PRPH2, RBP3, RBP4, RDH12, RGR, RHO, RLBP1, ROM1, RP1, RP1L1, RP2, RP9, RPE65, RPGR, SAG, SEMA4A, SNRNP200, SPATA7, TOPORS, TTC8, TULP1, USH2A, ZNF513

Column: ejifcc-29-015.nxml--Unnamed_7
Caption: In **Table 3**  The genetic overlapping between retinal dystrophies and RP phenotypesABCA4ATF6CEP290CRXGNAT2GPR98PCDH15TOPORS
Genes (19): AR, ARL6, BBS1, BBS10, BBS12, BBS2, BBS4, BBS5, BBS7, BBS9, CEP290, LZTFL1, MKKS, MKS1, NPHP1, SDCCAG8, TRIM32, TTC8, WDPCP

Column: ejifcc-29-015.nxml--Unnamed_10
Caption: In **Table 3**  The genetic overlapping between retinal dystrophies and RP phenotypesABCA4ATF6CEP290CRXGNAT2GPR98PCDH15TOPORS
Genes (12): ADGRV1, AR, CDH23, CIB2, CLRN1, HARS1, MYO7A, PCDH15, PDZD7, USH1C, USH1G, USH2A

Column: ejifcc-29-015.nxml--Complex_Phenotype_retinal_dystrophy_rod-cone_or_cone-rod
Caption: In **Table 3**  The genetic overlapping between retinal dystrophies and RP phenotypesABCA4ATF6CEP290CRXGNAT2GPR98PCDH15TOPORS
Genes (17): ABCA4, CDH23, CDHR1, CEP290, CNGA3, CRB1, FSCN2, IMPDH1, KCNV2, PDE6A, PDE6B, PITPNM3, PRPH2, RIMS1, RP1, RP1L1, RPGRIP1

Column: ejifcc-29-015.nxml--Stargardt_disease
Caption: In **Table 3**  The genetic overlapping between retinal dystrophies and RP phenotypesABCA4ATF6CEP290CRXGNAT2GPR98PCDH15TOPORS
Genes (8): ABCA4, ADGRV1, ATF6, CEP290, CRX, GNAT2, PCDH15, TOPORS
